Paper: PMC13694392 (part 8 of 8)
Source: Rummagene, which extracts columns of genes from supplementary tables. Genes are given as human symbols even where the study used another organism, and not in the table's order.

Column: 401_2026_3110_MOESM3_ESM.xlsx-ExNeuron_allPSPvCtrl-gene
Genes (2486): ATP5MG, SHANK3, GPR22, EMC2, PSME3IP1, POLA1, GPATCH2L, CTNND1, CAMTA2, ATP5PD, ARHGDIG, DDX42, CAMK1G, POM121C, PPA1, TTC21B, NUP50, NEXMIF, EIF5A2, TSNAX, HSP90AA1, CRMP1, LRFN5, PSMB1, ZEB1, HIBCH, AGBL4, ADAMTSL3, PSMA7, KRAS, RAD18, STRAP, REEP2, JMY, GPRASP2, PNMA6A, EPB41L1, KHDRBS3, KLF9, DNM2, JAKMIP1, BHLHE40, KCTD8, UNC5D, NFIC, NDUFA8, VMA22, SLC5A3, WSB1, TOB2, MYCBP2, PTPRO, AP3S2, STRN4, ROBO1, BLCAP, LRCH2, MEGF8, TARBP1, PPP1R1B, SPATA2, HADHA, WIPF3, TMEM35A, TEAD1, CTDNEP1, PLEKHM2, CDC14B, GABRB2, FRRS1L, NHLRC2, PITPNM3, DLC1, GABRB1, ZNF519, APBB2, ZNF780B, DGKG, EXOC7, TCF12, NDUFA13, LYRM2, WDR11, TENM2, ZDHHC14, ADGRB1, AIDA, CACNA1C, WIPF2, KMT2C, BEX3, TPPP, MRPS23, MRPL41, CRYAB, GRM7, PACRG, OGA, VBP1, DUSP8, FSTL5, FBXL7, NIPBL, APOL2, FAM168B, RASGEF1A, TENT4A, PKD2, ZRANB3, CDC27, KLHL32, DCUN1D2, PRPF19, DMXL1, KIAA0930, TCAF1, APOD, PRKCSH, GTF3C4, ENPP2, LIG4, GABRA4, NAPEPLD, SYTL2, KNDC1, TMEM161B, PPP1CC, CNDP1, ADAM11, AZIN1, GGA3, RIMS3, VDAC3, SMAP2, CCDC6, FARP2, CA11, AGPAT1, FKBP5, LRP6, FAM107A, PIGX, STARD13, RMND5A, ST18, PTPRJ, RNF144A, NALF1, ERO1B, USP46, H1-0, EIF4E, GAB1, ETV6, DNAJC16, SYNGR1, UBE2O, SRRM3, PHF21A, SNN, CTDSPL, ZBED11, TMEM205, HNRNPA3, COPS2, NFATC2IP, EPN2, RSRP1, QKI, ZFYVE16, KPNA5, HPCAL4, ARPC5L, DNER, PHLPP1, NEFH, RDH11, KDM6A, GCFC2, PREX1, ADCY2, NSMCE2, HAPLN4, EXOSC6, SESTD1, CLDND1, LRRC8A, XKR4, ZNF626, SEMA6A, IDS, UGGT2, NDUFB1, AHCYL1, HSPA1A, LIFR, TOX, LRRK1, SDHA, TNPO2, CEP95, ATG13, PNMA8B, MT-CYB, ZSWIM6, COBL, ASTN2, LGI1, TTC13, CTNNA2, ZNF438, MBD5, LARGE1, PRPF8, CPNE1, RHOBTB1, TBCD, POLR2B, SPTLC1, PDE1C, FOXN2, OXR1, FAM107B, STK11, SIL1, C1QBP, GABRG2, CALCOCO1, CDK5R1, NISCH, MAPK6, KPNA6, DISP2, AGAP3, SLC35F1, PPP2R2C, HS2ST1, TRPC1, COPG2, AGO3, COL4A5, GALNT7, ULK2, TJP1, LSM11, DNAL1, AP1G1, C11orf58, CLASRP, ABHD8, OLFM1, SS18, KIAA0825, SNX4, GABRA1, PPP1R2, UBE2K, SLC2A3, FUT8, ST3GAL6, NLGN1, NBN, GPR176, ABL1, NDUFS4, KIAA0319L, AQP4, SELENOM, PKP4, NDUFV2, DNAJB14, CACNB4, RIPOR2, MEF2A, MARK2, GPM6B, PNMA8A, SNTB2, ERBB4, DIP2B, MROH1, EXOC3, NALCN, FAM89B, SRRM1, LRRC8D, SMARCA4, ARID1B, DBN1, TMEM181, SLC12A2, ME3, LSS, PIANP, SIRPA, BTD, NAV3, KIRREL3, SLC24A4, COX5A, MEIS2, PRPF39, RASGRF1, TBCB, ZMYND8, ZNF385B, C9orf85, ATG2B, SLC38A6, HERC2, PWWP3A, EPM2AIP1, ZNF680, CCT7, SCMH1, OCRL, KANK1, USP37, PHF10, UBE2D1, EPB41L5, REEP3, SDK1, B4GALT6, EVI2A, EIF4B, CERS5, RBSN, ZNF804A, PLEC, SNX25, GPR162, KIAA0513, FANCL, PCNT, PTPN5, PAPOLA, CSRP1, EGLN1, ENO1, CAPN7, IQSEC2, PHF24, ZYG11B, PDCD6, PTOV1, CAMKK2, APTX, CSPP1, PPP2R2A, UQCRFS1, WDR70, RNF4, LHFPL4, GRIK4, SLU7, STX1A, GSTA4, GFOD1, LGALS1, DTX3, CAMTA1, SETBP1, PLXNA1, CDKL5, DNAH6, NECTIN1, REV3L, IGIP, PTPRF, NSRP1, UPF1, HIP1, C15orf61, TBC1D14, ADIPOR2, SOCS5, SLC4A3, FOXK1, MLLT6, TENM4, BAP1, RUNDC1, TSPYL5, AGAP2, KPNA4, XPO4, LIMCH1, RILPL1, SPOCK2, ZNF770, THSD7A, TMSB10, ACYP2, MYH9, RNF187, PTBP2, LYRM7, TUG1, ARHGAP20, PDE2A, RPE, GLUD1, HTT, MTHFD2L, PGRMC2, GRM3, PEX26, CDKL2, LRBA, C19orf12, SEC16A, ATF7IP, RPN1, C5orf24, TUBA1A, ARK2C, NELFB, SUCLG1, LZTS1, MT2A, TERF2, CDC42BPB, TBC1D8, ARB2A, WSB2, AFG1L, KIF16B, PRRG1, HOOK1, RAB40B, ZNF385D, NAP1L4, PPP2R2B, EPB41, PLXDC2, GSK3B, MAP4K5, LRATD1, SLC8A1, ATAD2B, PLCL2, TBC1D9, SLC41A2, BRD10, GNPDA2, IQCJ-SCHIP1, SEPTIN9, SMG7, DGKH, PRTFDC1, ZBTB41, HPCAL1, SMARCD3, SEC22C, SLITRK4, GRIN1, KLHL3, SPOCK1, CHD5, HHIP, JPH3, RTN4R, GTF2A1, MRPS27, CDH10, UBXN7, NELL1, FRMD5, RBFOX1, LANCL1, PAN3, RBMS3, PSME4, PLPP1, LYNX1, PSD, SLC22A15, KCMF1, ESRRG, EXTL3, MAP3K13, SART3, PER1, ARMC9, NDUFA11, CACNG7, DIRAS1, ARAP2, MRPS31, CAMK2A, COQ4, DBNDD2, UBE2E2, CCNH, MACIR, HS3ST4, NPTXR, PSMD8, SLIT3, DIXDC1, AKAP11, TNRC6A, DAB2IP, CSRNP3, ACAP3, TLCD4, CSNK2A2, GRID2, MKLN1, ERMN, SPAG16, DCTN3, STRADA, RAD23A, EIF3E, JADE1, MEF2D, LRP1B, PRRC2B, EMSY, RAD51B, SEMA6B, ARL2BP, ATG4C, NUCKS1, MGAT3, FRMD4A, NPAS3, HS6ST1, BLOC1S6, NR3C2, WDR41, BSDC1, CWC27, C9orf72, GABBR2, PELI1, RORA, BACH2, DGKE, TMEM178A, MYADM, RNFT2, ADAR, SCAND1, PPARGC1A, SYNM, DDX39B, RETREG3, ZNF83, TCEAL2, ZKSCAN1, ANKS1B, MARCHF6, MGAT5B, EHMT1, SRSF5, SCN8A, PDXP, VGF, NECAP1, WDR82, XRN2, RALY, TRAPPC2, PTBP3, CD200, ATP2B2, CDH22, UBE2Q1, MIF, ASIC2, KDM5C, NGEF, TADA2A, ANKRD44, HNRNPLL, TRPS1, PTPRR, CCT4, RASD2, MRTFA, IPO9, FGF9, UBN1, IFRD1, PDZD8, ZNF536, NEK7, ESF1, GRIP1, RUSC2, ANKRD12, TM2D3, B4GALT5, MBTD1, BMPER, PDE8A, TMEM151B, PITPNC1, MAL2, MSL2, OGFRL1, HELZ, PRMT2, PEG3, KIAA1217, KCNC1, INF2, ZFAND5, C10orf90, INPP1, NCKIPSD, MCUR1, RNF175, DNAJC2, JAM3, DGKZ, TTLL5, PDE1A, NDUFB6, SIK3, ST6GALNAC3, SHC3, ALCAM, SCD, PPP1R7, ATRNL1, PPP4R1, NRSN2, NR6A1, PSMB7, LMTK2, ODR4, ARPP19, ABCA8, OSBPL3, MAP3K10, MPDZ, SAMD4B, SNX13, MZT1, CAMSAP1, SEPTIN4, FBXL16, NT5C2, AMFR, PITHD1, KIAA1143, C19orf53, VPS53, EIF3K, SMIM10L2A, PIBF1, QDPR, SGCE, PRMT3, LRCH1, C2CD2L, CCDC184, GNAS, AHSA1, GSK3A, RALYL, ITGB3BP, NNAT, SPAG9, WIPI2, SLAIN2, CSNK1E, ARK2N, N4BP2L2, RPRD1A, MT-CO2, STS, DPP10, SPOCK3, INTS6, KCNMB2, FGFR2, BCAS2, RBM48, TPD52L2, GOLGA2, PURB, ZNF133, UQCR11, LHFPL6, COXFA4, ZFPM2, GPHN, RRM2B, CCDC112, GATM, RAB3GAP2, NLGN4Y, CLSTN2, PGK1, MGST3, RHOQ, CBX7, EDF1, CDIN1, GRIK2, CLIP3, ARL5A, GPRC5B, TMEM117, USP28, PHLPP2, SERINC3, SKI, SF3B2, ATP1B2, TOMM20, STOML1, FSTL4, RNF220, KDM4C, MAST3, MIGA1, ZNF398, SPEF2, MEAF6, PDZD4, FAM13B, JAZF1, ENOX1, UBE2V2, PTK2B, CAMK2N2, ZEB2, NTRK2, CAMK2G, ADGRL2, BLTP2, STRIP1, PPP1R14A, RTF2, UBC, CSMD1, SESN3, NFKBIA, RIT2, ZNF251, PURG, MIPEP, NRG2, BPNT2, STAG1, GAB2, USO1, ITPR2, HIBADH, HSPA1B, EIF3A, KLHL36, WDR20, ATP5PO, STAT2, FAM117B, CLPB, BHLHE41, PDSS2, ADGRV1, STX1B, APMAP, LSM14B, CELF1, PCSK6, DCAF8, NAMPT, NDUFAF6, RAP2B, DLGAP1, RAPGEF4, SNRNP27, RUNDC3A, CARMIL1, RAB3GAP1, RAD54L2, CBR1, RNF34, PPP2R3C, SPRYD3, CBLN4, TAF9, RNF208, KIAA0319, FAM199X, KIF13A, CCDC28A, SLC25A37, ADAM10, L2HGDH, LGMN, PDP1, TMEM108, RBM41, SLC8A2, CHGA, PFKP, SYT11, CENPP, USP22, LRCH3, BCAS1, ZNF827, PPFIA3, TRA2A, PKNOX1, UBE3D, CERS4, SDHC, SGMS1, TF, SMIM13, RAD9A, GIT1, PABPN1, CTNNBL1, RUBCN, AVL9, NR2F1, RAB11FIP4, PPP2R1A, PSAP, DYNLL1, DNAJC1, PLEKHA2, ATF7IP2, PJA2, NDUFAF2, ENTPD4, DPP8, MAP2K7, GPSM2, CDC16, NDUFB8, FDPS, PCDH8, TTC39B, BMPR2, ZNF804B, DYNLT3, GPR135, BICD2, PAK1, RAC1, NME1, ELAVL4, MFN2, SLC22A10, RPTOR, NUP58, GUCY1B1, RUFY2, CRY2, NARF, CCP110, CYLD, FAM53B, KCNQ5, FER, DLGAP2, ARID2, GLT1D1, RHOBTB2, ITPR1, SH3BGRL2, SLC1A4, LPIN2, ARL4A, PDK2, CERK, NRG1, LASP1NB, MT-CO1, WDFY2, TAOK1, ASPNAT, ST7, COX5B, VWA8, RPS3A, SF3B3, RTL6, SMYD3, SRGAP3, L3MBTL4, MYO1D, PRUNE2, FNDC3B, MRPS21, DPY19L1, FARS2, DIAPH2, UNC79, ZNF346, HDAC4, LRRK2, C12orf57, CD164, SLC30A3, DIPK1A, GPC6, CMTM4, SHANK2, ITM2C, MEGF10, SH3RF3, OLFM3, MYO9A, MAP4K4, KLC2, MTHFD1, TBC1D1, PHF20, MYO5A, FAM135B, FRMD4B, LYRM9, PCCB, GRID1, HSD17B12, ZC3H12C, RGS7, MLLT10, PWWP3B, CALN1, MT-ND4, NDUFAB1, NDUFS1, NFE2L2, SPATS2, CCDC144A, TPI1, TMEM260, NSMF, MYRF, ARHGAP5, PRPF40A, FHIT, SRSF6, ZNF800, XIAP, ACTG1, FASTKD2, CRIM1, RNF24, SHISAL1, TMEM25, CACNB3, SLC38A1, ZNF586, HSPA4, LRRC4B, NRXN1, UQCRQ, ATXN7L3B, THOC1, SGK3, COX7A2, KAT6B, FYRD1, BIN1, ATN1, GNA11, SGTB, CTCF, NAV2, WASHC3, SPTB, RECK, OTUB1, ERBIN, KIF1A, PEX5L, MAPK3, ZNF875, RASA3, PRKD1, SELENOP, ARF1, FIGN, TNIK, ETV1, NFKB1, PRDX2, AFF3, SAR1A, ANKRD36, CNTN5, RPS13, BCL11B, DMTF1, CYB5R3, PFN2, DMD, C3orf80, NDUFA3, KIAA0232, NDUFS8, KCNC3, MTMR7, DLGAP3, RNF13, PDK3, EPDR1, NTPCR, SFSWAP, SLC60A2, PLCG2, ARFGAP1, GNAI1, NLGN2, RORB, ADNP2, PAFAH1B2, PPP1R9B, ARMCX5-GPRASP2, TAF1, FKBP4, KIAA1191, LIN7C, RAPGEFL1, MPPED1, LRRC41, POLDIP2, PGBD5, YPEL1, NFE2L1, ADGRB3, ZER1, FBXL15, CDK5R2, AKAP5, MAZ, AKAP8L, DPYD, ADD2, DAB1, UBE2E3, SIPA1L2, TMEM132D, PHYHIP, AKIRIN2, KCNV1, BCKDHB, BBS9, NFATC3, PACRGL, NDUFB11, ABR, CSNK1D, SSTR2, SCN4B, ZCCHC7, TRIM37, CRADD, KCNQ2, DPYSL3, CA10, KRR1, ACVR1C, CACNA2D3, EXT1, NUDT4, MT-CO3, OPN3, LSAMP, LRRC4, AKAP1, RNF44, EPRS1, PACSIN1, SLC6A17, FAM81A, KMT2A, CHML, RALGAPB, SGK1, ENTREP2, PHPT1, CDK6, SLC1A2, PARN, GTF3C1, SBF2, NCAM2, SS18L1, FHIP2A, PID1, SSH2, BRD4, LIMK1, SLC66A2, ACER3, JOSD1, CSE1L, SLC22A23, ARFGEF1, EPHA7, FAM219A, VCPIP1, RASGRF2, EPHA3, AFF1, SNTG1, STAC2, RAB11FIP2, HBS1L, CDC73, NRIP3, PDE7A, HM13, ENOPH1, NME7, PDCD7, BTBD3, ANAPC16, VTI1A, PRRT1, TTC9, GABARAPL1, MYL6, IFT57, HMGXB4, AOPEP, KCNT2, TBCK, LZTFL1, PPA2, MRPL19, NSG1, CPLX2, KAT2A, HSPA8, BEX2, KANSL1L, TAF3, COMMD1, UBB, C11orf87, SLC25A16, PYGB, APLP1, FASTKD1, STXBP6, CREB5, NLN, VXN, ARF5, KCTD20, SNX12, TMEM130, MCCC1, CDH9, LYSMD2, IAH1, PMS2, PHF6, ENY2, EIF4H, IMMP2L, SEC14L5, LETM1, KCNH7, SNED1, NLK, SH3GL3, FBXO22, RYBP, ANGEL2, AP2B1, AJAP1, DEAF1, SMIM7, CLPX, ZNF462, GOLGA8B, PTN, PCDH11X, ULK1, GOLGA8A, MRFAP1L1, CCDC30, GRIPAP1, ARHGEF25, EZH1, RHOB, LMTK3, ANP32E, HS3ST5, TSEN15, ZC4H2, PCCA, NMT1, BAZ1B, PUM3, CNP, IGSF11, ERI3, STK25, MCTP1, PCID2, SOD2, TCP1, CEP68, IKZF2, DGKB, SST, SMAD3, TECPR1, SLK, IGSF9B, TMEM87A, CHMP4B, MPHOSPH6, HDIP1, GRM1, CTSB, ZNF358, PDE4D, TMEM151A, SYT7, NRIP1, TAFA2, CYFIP2, CADM3, GNAI3, LAMP2, SLAIN1, FRYL, TIGAR, HTR2A, E2F3, NGLY1, STXBP3, PPM1E, TMA7, MACROD2, ADD3, MCFD2, KIF5A, PRKAG2, UBFD1, KCTD2, PDIA6, NCKAP5, TSHZ1, AUTS2, CREG2, ATL2, KCNH5, TBC1D9B, PDPK1, NETO1, NACC1, SPP1, NCOA5, CDC42SE2, LRRTM4, ATMIN, NUDT3, STEAP2, PCMTD2, BRSK1, CAMKV, CCDC136, ANKRD6, ARHGAP35, SNRPB2, CRTC1, CSMD2, GNL1, ZBTB20, BCL6, TTC9B, AKAP13, KAT2B, ZBTB4, ACBD6, HDAC8, GPALPP1, CBLB, IP6K1, RAPH1, MAN1A1, CPEB4, MRPS6, SEMA3C, SLF2, OSBPL9, PLCB4, SEMA6D, ETS2, GLRA3, MECP2, HACD3, HACL1, SH3D19, TMOD2, PEX5, CDH20, USP2, MAPK8IP2, MSRA, IRAK1BP1, AK3, USP54, JAKMIP2, DDX6, DOC2A, ANKRD42, CHSY3, ZNF25, AMMECR1, GRIA1, TPT1, DMTN, KALRN, METTL6, BEX4, MOB3B, COMMD6, FEM1B, ALDH5A1, FZD3, TMED2, ARNT2, PDE3B, TMEM14B, TRAPPC10, MAP2K5, NFIA, ZNF483, MIPOL1, DSTYK, FMR1, MSMO1, MGRN1, LRRC58, DOCK5, IL1RAPL1, TALDO1, RAB22A, KDM2B, CELSR2, SLC25A27, MTMR10, TCP11L1, HLCS, PGAP4, ANKMY2, NME5, PLD1, CEMIP2, HIKESHI, KLHL4, WDR27, HCFC1R1, RGS6, RIMS1, STARD9, CBX6, GAS7, HMGN2, XYLT1, TMX4, SYT13, ZC3H7B, RGMB, ANAPC1, GALNT18, RIMS2, YPEL2, LRRC28, BRI3BP, AGL, OBI1, ESD, CHP1, NOPCHAP1, GABRD, TTC28, MED15, SEPTIN2, FASN, IREB2, ENC1, EFR3B, WDSUB1, HIVEP3, SORCS1, KCND2, FAM162A, BICC1, HSPA12A, STK39, FAM131A, ADGRA1, GNAZ, FAM217B, TTBK2, SSBP2, TAPBP, DYM, SDCCAG8, LY6H, ENO2, NCOR2, ACVR1B, ZNF84, ZNF529, PRMT8, FAM169A, ANKS1A, LRRC8B, LATS1, ADARB1, TIPRL, MLLT3, SEMA3A, ELP1, SLC6A7, DEXI, CACNB1, HYCC2, TMEM38A, SYF2, SHPRH, MINDY2, CDH12, LRRC4C, MT-ND1, CEPT1, NBEAL1, FSD1L, MAGI1, WDR17, SMIM10L2B, ZFP14, GIGYF1, NRF1, CST3, RNLS, VSTM2L, ADAP1, PPM1K, CELF3, NEUROD6, NARS1, FAF1, LUC7L, ACADSB, ARHGEF17, ASCC3, ARNT, MMP16, ABAT, GIT2, EXD2, EHD3, CADM1, ZC3H6, INIP, KIF3C, CINP, BAIAP3, EXOC6B, CEP15, POU6F1, PCDH17, CACYBP, TOLLIP, FDFT1, ACOX1, LRRN2, SYT16, CDS1, CNIH3, RNPS1, TMEM65, WWOX, EXOC4, C1orf216, PDZRN4, ATXN3, TVP23C, TTC14, MVB12B, ZFX, MBOAT2, VMA21, AAGAB, SGCZ, NETO2, NRN1, MYRIP, RNMT, PDE4B, BTBD8, SPIDR, MEST, PAPOLG, SLC60A1, POU2F1, KIF3B, EEF1B2, CADPS2, SYNPO2, SASH1, MTIF3, MB21D2, INTU, FOXP2, KCNB2, CUL3, PRDM8, GNL3, STK3, PIP4K2B, MAP3K9, PRKAA2, DOCK1, ABCA5, RAB40C, USP45, NELL2, PLEKHM3, LRRC40, ADARB2, ARHGEF9, EIF1, RPL21, CYRIA, RBM27, PRDX6, MBOAT7, TSN, USP9Y, MRPL42, SLC25A13, SMCHD1, ST8SIA5, RNF14, HSD17B4, ASH2L, SLC9A6, TKT, PTDSS1, OSBP, NSG2, ZNF236, NDUFB2, CPNE5, LAMTOR3, MAP1A, LRP1, SEH1L, CNNM2, EIF3F, NUP93, ATP1A2, TMEM232, AMIGO1, BRD3, ARPC3, POLR2A, GMFB, ZNF277, ADGRL3, PPP2CB, NDUFS7, TRMT9B, DDN, FGF12, PIP4K2A, CHCHD3, XKR6, PRRT2, ACADM, MTSS1, SOCS7, DPY19L2, KCNH3, APPL2, ADGRB2, NFASC, VPS54, PNCK, USP11, ELK1, HERC4, MEF2C, TAF4B, PTPN13, IVNS1ABP, HIPK1, TRAPPC12, KIZ, GABRG3, COX6A1, CD99L2, GAREM1, PSD3, HYOU1, OPCML, PKNOX2, C2orf80, CTTN, FRAS1, MAPK1IP1L, BRD2, COPS4, ADK, SLC43A2, CBLN2, TTBK1, CD63, CTTNBP2, TMEM165, ELOVL5, CHRM1, ORMDL1, LARP1, HTRA1, AACS, SON, DOCK9, INVS, MT-ATP8, MADD, PNPT1, SYNGAP1, PRKCG, LSM8, DLD, PLPPR5, BTG1, TMEM59L, SORCS3, LINGO2, PTGR1, TLE4, CCK, SMIM14, GPR155, MAN2A1, WDPCP, KCNAB2, SACS, SLC12A5, MCU, CNOT1, TSPAN5, TOR1AIP2, YJEFN3, ZNF654, TSPYL1, CCSER1, PSMD14, KCNJ9, SGSM2, TAFA5, RIMKLA, PLEKHB2, TIMP2, GCLM, LRRC1, NAP1L3, DHRSX, PLP1, PNMA3, SLC38A2, MAP7, CEP104, SDCBP, ARMH3, ARMH4, PRORP, RNF11, NFYB, METTL25, ATF7, CNTNAP5, THADA, INPP4A, TCEAL3, MPHOSPH8, KCNC4, HSPE1, RAPGEF1, SOX5, GPI, VIRMA, PRKG1, UNC5A, SERF2, BRSK2, MED27, DESI1, RPL7L1, ANKRD50, DYNC2I1, TTC5, PRKN, PRRC2A, MTAP, FBXL18, FAM168A, CERCAM, MT-ATP6, CDK16, NEO1, BCAS3, FILIP1L, CCT5, CYP46A1, DENND4C, PDXK, HNRNPUL2, ST6GALNAC5, NCS1, KLHL42, KCNA2, PTPA, GORASP2, RPL6, ZNF407, PNKD, IQSEC3, KITLG, IFT88, CDH2, MRTFB, PNMA8C, NASP, RBM39, SPCS1, FAM110B, EEPD1, CEP290, CLCN7, IP6K2, SNX6, CDKAL1, CHD8, MFHAS1, RNASEH1, H4C3, DNAJC18, ARHGDIA, CAMKK1, COP1, DOK6, ZRANB1, TMEM63B, ADSS2, DACH2, FBXL5, NCAN, TECR, LMO4, COG5, EPHA4, MICU1, MGAT4C, SMC6, SYNPO, GCLC, HTR1E, AGPAT3, TPD52, ASXL2, DNAJC5, GSR, GOLGB1, SLC25A22, MOBP, NDUFA12, TCF20, SUMO3, PTPRD, DSCAML1, NCDN, SDC3, KHDRBS2, KLHDC10, SCYL1, ME1, SNX27, RAPGEF6, NUDCD3, PRICKLE2, UMAD1, AP1B1, PALM, DNAJB4, FNIP1, PFKFB3, STMN3, SSX2IP, RNF157, LPAR1, PLK2, BAG4, CTNND2, HIVEP2, CEP170B, CIT, ATXN7L1, GPCPD1, ACTR6, SIRT2, RABL6, TSC22D1, IGSF21, PANK2, SULT4A1, GNB5, C2orf69, FAM234B, CA2, JMJD1C, TTC3, CDH11, TAF13, CDH18, DSCAM, KLHL7, AP2A2, TNRC18, SYNC, TMEM167B, WARS1, CDIPT, PLCL1, STX8, NWD2, GAPDH, NDUFB4, RPL31, SNRK, EIF2S3, MKRN1, MAGI2, CEBPZOS, VCL, LRRTM3, EIF2S2, KIAA1958, ANXA7, SNPH, ZBTB7A, KDM3B, SLC25A4, IBTK, SRGAP2, HMOX2, BANF1, CLIP4, SGCD, VAPB, BCL7A, GFAP, TFDP2, MTMR9, RALGAPA2, RAB11B, NMNAT2, MRPS10, CFAP97, PRRC2C, PIGU, SYNJ2, INPP4B, PSMB5, CLMN, ZNF652, UBR2, C9orf78, TMEM248, SCN1B, ANLN, BROX, MAG, SUZ12, NDUFS5, STRN, MDM2, BMPR1A, NDEL1, WDFY1, CREBRF, NIPSNAP1, JCAD, TRMT11, SH3BGRL3, ABHD6, WBP2, GFM1, SLCO3A1, DGCR2, LASP1, BCR, KLHL5, TCEAL5, NICOL1, BCAS4, ZNRF3, SLC36A4, DLG2, CNOT2, AHCYL2, AP3B1, TMEM268, GRB2, RPS6KA2, NEK1, PGM2L1, L1CAM, CNOT7, FCHSD2, CWC15, ELMO1, ARHGAP17, PPP6R3, THAP12, FAM204A, RB1CC1, ERH, RNASEK, CHORDC1, H3-3B, KAZN, NAALAD2, KBTBD6, NDUFS6, CASTOR2, DDI2, XPO7, ZBTB43, TSPYL2, HK1, IQCB1, RRAGC, BANP, MFN1, CDKL1, DNAJB1, CTIF, SUN2, FAXC, SH3GLB2, SCAMP5, FBXW5, NCEH1, MALT1, PNPLA6, CDK19, SEZ6L, NFIX, FXR2, B3GAT1, CAMKMT, PCDH19, SNRNP70, CDK8, WDR12, XRRA1, LMBRD2, SCRN1, ATP6V0B, RAB5B, FOXO3, AGO1, MARF1, DTD1, ARHGEF10, ERC1, MAPT, KLHL18, KIF13B, SYNPR, HINT3, TMEFF2, SPCS3, PATJ, CFDP1, TMEM8B, MOB1B, FAM53C, ZNF782, GTPBP10, FBXW2, ATP11A, CPLX1, PAIP2, AGAP1, LPCAT4, PHACTR1, SNX24, SLIRP, GPD1L, ANKRD30BL, SVIP, TAFA1, CHMP1A, AMER2, ROBO2, NOVA2, RUNX1T1, IFT54, BCL2, GARNL3, FAM171A2, SNRPE, SLC35E3, UVRAG, C1orf115, TUB, COMT, MICU2, ZMAT3, FAM193B, PLEKHH1, FBN1, SSBP1, ZNF718, PTPRG, BAZ2A, LONRF2, ASXL1, XPO6, FAF2, MRAS, TCEAL8, UBE2I, DYNLL2, FAM13C, TSG101, MAPK8IP3, NRBP1, ALDH3A2, MCPH1, UBLCP1, IFT38, RALGPS2, CTNNA3, MSANTD4, IQGAP1, IRGQ, CHKA, SLC35E1, PRAG1, EIF4ENIF1, SCN3A, CADM2, ZNF638, C6orf89, MAML2, AASDHPPT, CSMD3, PHKB, FTCDNL1, SRP19, KMT2D, BTBD2, UGT8, RASA1, SLC44A5, UBE2N, ATP5MJ, FLYWCH1, IRF2BPL, MARK4, TBC1D24, USP16, PRELID1, CARM1, DHX29, SFMBT2, GNAL, GLG1, HMG20A, WDR59, ATG7, NEURL1, ISCU, PLA2G12A, RSPH3, PTPRK, KCNJ4, SYN3, GPC5, SCG2, RBM4, LINGO1, ARMC10, SBNO1, TET3, GSTO1, WDTC1, KCNIP4, ZNF608, CRLS1, TSPAN14, CCT3, ACSL6, HBP1, EFCAB14, NUMBL, CLDN11, SLC38A9, PIK3C2B, PIK3R2, TTYH1, GALNTL6, MTUS2, ANO4, C14orf132, ZSWIM5, DIP2C, FAM91A1, TUBA4A, ZFAND3, MGLL, SLC71A1, SCN1A, MARK3, CAMK2N1, CNTNAP2, MT-ND5, ERC2, SLC35F3, OSBPL6, IQSEC1, SLITRK5, RDX, MFAP3L, COMMD7, TRAPPC5, KATNIP, MT-ND4L, GID8, AP5M1, SVOP, MDGA2, PICALM, CCDC25, HNRNPL, PKN2, MYSM1, MT-ND3, SLC9A7, SREK1IP1, PTK2, ZMAT1, DOCK10, AK9, TMEM33, RHBDL3, MAST1, DIS3L2, CXXC5, DCC, ATP6AP1, PDE12, SSBP3, ELMOD1, LZTS3, ETNK1, PPIP5K2, TMX2, EFNA5, ZNF708, GLYR1, TMED4, CDK5RAP2, DBI, ELOB, BEX5, SLC9A9, SCAP, POU6F2, ITGB1BP1, RNF217, ATG9A, SAP30L, LMBRD1, PXK, DZIP1, TRAK1, MED4, ANAPC7, ARL4C, QRICH1, ACTR2, CACNG8, PLEKHA6, GAS6, SPOPL, SEMA4D, EDIL3, SLMAP, ARPC2, DRG1, INSIG2, MBTPS1, NAP1L5, TMEM127, GRK2, KBTBD11, ICAM5, CLVS1, TOM1L2, ZMIZ1, ATP9A, RPS26, KCNB1, LAMA2, FKBP1A, ZMYM3, PPP2R5B, EIF1AX, TTLL11, LMTK1, SNAP47, ACTR1B, TNKS, EPB41L4B, TUBG2, KCNH8, RSPO2, NSD2, TEF, GMPS, PIK3R1, PTS, RYR2, SENP2, TENM1, PRKAR1B, HNRNPH1, NDRG1, CNTN4, RAB18, CNIH2, CPQ, NOL4, RAI1, APOE, CSPG5, RPH3A, ZFC3H1, UNC5C, RTF1, KLHDC2, ZFHX4, NRG3, RGCC, LAMP5, DDHD2, GLRX, LHPP, ARL15, GPC1, SPTBN2, PLPPR4, LNPK, IGF1R, DHX57, SPRYD7, EWSR1, ZBTB21, CADPS, DLG1, RBBP4, EFHD1, SSR4, LDOC1, THRA, CLCN6, ARHGAP1, CCT6A, MGAT4A, CRTC3, TTYH3, MAP4K3, KLF13, ATP13A3, ORC5, RNF41, UHRF2, CARS2, RAB28, APC2, ATP5F1C, NPRL3, DNAJA1, PMS1, FAM131B, NKAIN2, KLHDC1, TMTC2, HSPH1, NRXN3, TOP1, FGF14, USP7, FAR2, VPS13B, RAB9B, TPST1, ADO, MED29, RBM14, ILKAP, LCORL, PARM1, MARCHF1, ARPP21, UCHL5, RXFP1, CAMK1D, RNF141, PNMA2, NPC1, GOLGA3, ADCY1, SOWAHA, FMN2, EGR3, TSLIG3B, LYRM4, MTCH2, HGSNAT, VOPP1, PELI3, CASKIN1, SRSF8, TRIM8, KIFAP3, VSTM2A, DLG4, GNG7, BOD1L1, CEP70, C1D, ZBTB18, ATXN7L3, TMTC4, PLXNC1, ZC3H12B, HSPA5, GPRASP1, JAK2, P4HA1, BRINP3, GOLM2, EPHA6, ENTPD6, DHX33, MRPS30, KLHL29, SIN3B, NRXN2, UBL4A, GPR37, NAE1, ZNF445, GSN, TNK2, ADAM17, DOCK4, RPL10, TMEM144, SLC39A11, SAMD8, MLLT1, AMPD2, USP4, GALNT13, NKX6-2, ZNF711, CAP2, VAMP1, EEIG1, SPATA6, TTC17, GRIK5, ATCAY, ELP4, BSN, FNBP1, ADGRL1, TSPYL4, DRC8, JTB, YIPF6, ATAD1, HSPB1, ZDBF2, GTF2F1, TECPR2, FBXO41, DHX9, CCND3, ERO1A, GAK, PRH1, HS3ST2, NIPSNAP2, PSMB6, STXBP1, COX7B, ITGB8, FABP5, CIRBP, SYT12, DDB1, RNF115, BCL2L2, EPHA5, P2RX7, MTX3, MT-ND2, HSPD1, MTUS1, MCF2L2, VSNL1, ARHGEF4, NME3, DNMT1, SCN2B, BAG5, RNF149, UNC13A, TBC1D5, HNRNPA0, ATP2B3, AP3D1, TARS3, UPP2, PDE4A, SEC14L1, PRR16, GP1BB, C6orf62, NT5DC3, OSTM1, MYO6, DBT, NAA16, CDK18, AKR1B1, PCDH9, CDKN2D, TMEM179, FRMPD4, MTA3, SYMPK, ANKRD11, SCLT1, FBXO27, SLC44A1, CNTNAP1, DYNLT2B, N4BP2L1, GRM5, DCTN5, MAT2B, SUPT16H, GMDS, CHMP3, MOG, AP3M2, RCHY1, ZNF493, SUPT3H, SYNCRIP, SLCO1A2, FMNL2
